Gene lists read by software from the paper's tables and supplementary files (Rummagene). Names were converted to human gene symbols, whatever the organism studied; row order is not kept.

Genes (15): ANK2 BCL6 CAT CSF2 CXCL13 CXCR5 EGR1 GATA3 HEY1 LPAR1 S1PR3 SEPTIN6 SOX8 STAT1 TBX21
Column: 41375_2025_2563_MOESM3_ESM.xlsx-Sheet1-Unnamed_1

Genes (29): ACTR3B ADGRE2 AKR1C1 ARID1A CD28 CTNNB1 DNMT3A EPPK1 FAS GPR108 HLA-A HPGD IDH2 IFNL2 KMT2C MED14 PDPR PILRA PLCG1 PML RHOA RP1L1 RREB1 STAT3 TET2 TP53 UGGT1 VAV1 ZFHX3
Column: 41375_2025_2563_MOESM4_ESM.xlsx-Sheet1-Unnamed_1

Genes (96): ACTB ANKRD11 ARID1A ARID2 ASXL3 ATM B2M BCL11B BCL6 BRAF CARD11 CCR4 CCR7 CD274 CD28 CD58 CDKN2A CHD2 CHEK2 CIITA CREBBP CSMD2 CSMD3 CTNNB1 DDX3X DNMT3A EP300 ETV6 FAS FAT1 FAT2 FAT3 FOXP1 FYN GTF2I H1-2 H1-3 H1-5 H2AC14 H2AC7 H2AC8 H2BC15 H3C3 H3C8 H4C1 H4C13 H4C4 HLA-A HLA-B HLA-C IDH2 IGLL5 IRF2BP2 IRF4 JAK2 JAK3 JUNB KIT KMT2C KMT2D MDN1 MGA MGAM NFKBIA NFKBIZ NOTCH1 PIK3CA PIK3CD PIK3R1 PLCG1 POT1 PPM1D PRDM1 PRKCB PTEN PTPRC PTPRD RB1 RHOA SETD1B SETD2 SOCS1 SPEN STAT3 STAT5B TBL1XR1 TET2 TET3 TNFAIP3 TNFRSF14 TP53 TP63 TP73 TRRAP VAV1 YTHDF2
Column: 41375_2025_2563_MOESM5_ESM.xlsx-Sheet1-Unnamed_1

Paper: PMC12055585
